Paper: PMC11363251
Source: Rummagene, which extracts columns of genes from supplementary tables. Genes are given as human symbols even where the study used another organism, and not in the table's order.

Column: pnas.2408889121.sd01.xlsx-Correlated_gene_expression-Unnamed_0
Genes (796): COL21A1, DYNC1H1, STEEP1, USP47, ZBTB9, LMAN2L, TNPO1, MMGT1, ASB3, RCHY1, EMC1, MARK3, ARFRP1, RHOC, USP16, LMOD2, LPGAT1, SCAF1, LIG3, BAAT, WNT3, FIP1L1, STRN3, KATNIP, WFDC1, SIRAL1, ZNF146, PPP2CA, NUFIP2, SELENOV, NFRKB, ZNF853, LTN1, JMJD4, C7orf25, FAM86B1, C12orf43, ESAM, DTD2, UPF3B, CLIP1, C16orf96, SMARCE1, HECTD1, WDR75, KLHL12, RPL13A, RPL26, CEBPZ, PDE3A, UBA6, TFIP11, KMT5B, RNF111, ACTL6A, EEF2KMT, SAMD9L, TACO1, GIGYF2, UCKL1, NID2, SDAD1, HCCS, NEDD1, FAM110D, SPDYA, KMT5A, DNAAF8, DVL1, TCF4, C1orf159, RPL18A, RXYLT1, POU2F3, UBE2J2, PRPF4, TMEM150C, EME1, SUCO, RAB10, MIA3, UTP15, MTMR2, NPIPB8, SEC24B, CLINT1, CFAP57, CCNK, CAVIN4, AIMP1, PRRC2C, ZNF202, CAMSAP1, CPSF7, TSR3, SEC24C, CHD1, LAS1L, NDUFB6, ERI3, ATP2A2, WIZ, UBR3, KLHL20, TOMM70, ZNF507, SRP68, MAPK9, TSTD2, UBE4B, CALU, HNRNPU, VPS35, RNF26, CRYBB2, LEMD3, ZNF197, GTF3C4, NUMBL, CDC23, DDX19A, GDI1, SPCS2, TFAM, TSR2, NUP133, CCDC148, TRMT61A, ROCK2, GPAM, RAB34, AGPAT5, FRZB, C1orf198, NHLH1, TSPAN3, RELA, PCNX3, PIK3CA, EXOSC3, DNAJC11, EIF2B2, INF2, RNF20, DCTN1, TTC8, DPF1, SRRD, RPS19, ZBTB42, SNX6, RABEPK, TMEM109, CSTF3, TAF1A, C11orf58, STARD3NL, GYPB, GAN, UTP20, GART, ADAMTS8, SRPRA, ZXDB, RGS5, PITPNB, SCYL3, ZNHIT6, KPNA7, YRDC, RBBP5, PBDC1, SRPRB, PNPT1, TM7SF3, FCF1, IGFL4, HR, KDELR2, RAB2B, RPTOR, CLPTM1, TAP2, TEX261, CHD8, MCCC2, UBFD1, ZSCAN22, AKAP1, CCNJ, CEP68, FAF2, DNAJB7, NUCKS1, SF3B2, RPL9, POLR1A, CCDC157, RPS20, HAND1, SLC35F2, MED19, NEMF, CHM, SLC6A3, ERVMER34-1, FAM177A1, ALOXE3, CENATAC, SRP72, MAGOH, KTN1, C8orf33, RAD51C, MCM3AP, KLC2, SGSM1, TSNAX, POGZ, CDK12, TPD52L2, MIEF1, CCDC59, TSSC4, SCYL1, FAM161B, KNOP1, AP3M2, NOL3, RRP15, KCNA10, STIP1, BRD8, XPR1, CUL5, NOL6, CCNQ, GPATCH4, HDGF, UBE2Q1, SAMD4B, FBXO21, PLET1, DMAP1, PNO1, GATC, FKBP7, WDR43, DDX6, HEATR5A, GPR17, UAP1, CXCR6, PWP1, NDUFAF8, MTCP1, EFNB1, TCAP, CWF19L2, SENP6, TOX4, SMU1, ERAP1, B4GAT1, TMX2, ZNF839, ICE1, THUMPD3, LLPH, PLEKHA3, DCAF10, ABL2, NCDN, HIRA, OGFOD3, AK8, TRUB2, FAM219A, MCUR1, TADA1, ZNF534, NKAPD1, METTL5, PTPN11, ZC3H14, CDK11A, FARP2, ZBTB37, HAP1, CFAP210, NOL10, PATE2, INTS11, CYB5R3, SIN3B, PSMC6, SLC25A51, LIN28A, THAP4, FLACC1, TP53BP1, PGLYRP1, CEP104, MTX1, MASP2, KLC1, TXNRD1, EI24, SCAMP3, PSMD3, PUM3, CD5L, NUS1, UBAC1, RARS1, PYCR2, KCTD17, GALNT10, TCP1, LRRN2, SLC10A7, USP10, PEX10, SMIM38, KCTD8, TFB2M, TRIM23, FAM240C, LATS1, TIRAP, MT1M, SNAP47, TBC1D9, ZNF275, SEMA5B, UCP1, ARHGAP11A, FAM76B, CIAO1, DNAJC21, LMAN1, DDX31, LOC102724652, NME7, BAG5, SPTSSB, TRIT1, CKAP5, IARS1, ADH6, TXNL4B, NR1I3, DDX59, TECPR2, GPD1, ATPSCKMT, NFX1, SLC67A2, MAP7D3, DPF2, PITHD1, ALG14, MAGT1, PRMT2, XIAP, PDHX, ALDH6A1, PPFIA1, NPY4R2, ATG2B, DEMA1, CPLANE2, CHD5, ASCC2, SLC16A1, NIFK, PRDX4, GPN1, CHORDC1, QSER1, AHSA1, C22orf23, TACR1, MRPS14, RNF141, IPPK, CDK5RAP2, MSANTD3-TMEFF1, GJB7, ALKBH8, HECTD4, RPL10A, NCKAP1, ACP4, TAB3, SON, ZEB1, DNAJC16, MED24, GTF3A, RPS11, PUM1, TUT1, CGN, LRRFIP1, ZDHHC16, ZNF577, RTN4, NSA2, PSMD10, VAMP3, UBN1, NUTM1, ZNF678, KANK4, WDR20, LYSMD3, ZP1, ATP8B2, ALKBH1, SPIN1, SNRNP200, NOL9, POGK, NUP107, FAM120A, CPSF6, GPATCH2L, RFX6, WDR74, GPR137, IARS2, SZT2, PGAP2, RBM4B, DKC1, RBM4, SMIM12, PSMC3, FBXL4, PSMB2, EIF1AX, ADAR, CNOT11, ACD, ANAPC2, PHC3, UTP14A, JADE3, RANBP10, BRCC3, TMEM52, FSAF1, FAM169A, BRIX1, RBM14, SBK3, RPL29, ADSS2, FAM184B, KIDINS220, C6orf163, SH2D7, ELP1, CENPE, PRRC1, NAA35, AAMP, PPP6R3, SIKE1, ALOX15, DPH2, SAXO2, FCN3, XPO1, RCL1, URB2, METTL3, C11orf42, MMACHC, LZIC, TRIM11, LIN54, IPO13, OTUD6B, QKI, POLR3E, PRPF3, MFN2, TRMT10A, GAR1, LIN52, NPIPB6, UBE2O, CAND2, ORC4, SRFBP1, SIK3, HUWE1, RSF1, CWC27, ZDHHC5, TSLIG3A, NDUFAF2, AASDHPPT, MRPL3, AHCTF1, COA7, SLC30A1, HIKESHI, KLHL36, GDE1, ANKRD17, QARS1, WFIKKN1, RNASEH1, TFE3, NFYC, KIAA0586, PRPF38A, SLC4A1AP, PLCXD1, NCAPD3, TMEM81, FUBP3, RCE1, POMGNT1, HEATR1, ATXN2, GPS1, ZC3H15, UBA5, FBXO30, SPOP, GJC2, PSMC1, SNRPF, RPUSD4, GPR135, MTOR, FAM199X, ACRV1, ZNF408, CFAP157, DDX52, PI4KB, NBPF1, YTHDC1, CDC27, UTP25, MTREX, CREBBP, UBR4, MYLK, ASH1L, GTF2H3, OTUD7A, RBM12, G3BP2, TARDBP, TMEM245, RSPH10B, UBAP2L, EIF5, YWHAQ, DCLRE1B, LCLAT1, MRPL20, RNF216, ZNF79, MSTO1, TEDDM1, SMN1, SSNA1, GPATCH2, PRPS2, NT5C1B, TRMO, SLC25A53, ZFP64, TTC5, POLR1B, ZNF484, MESD, SPATA2, ATL2, SPDL1, PRMT5, LMOD1, ZC3H13, SRRM5, ZFP91, RNF169, LSG1, CELF5, FREY1, VTI1B, CRKL, DPAGT1, RRN3, GNL2, DHX29, EIF4E, KPNB1, COG2, FAM86B2, PARS2, BCLAF1, HMBS, PES1, FBXO3, MATN4, DSTYK, ZNF41, PRKACG, CDC73, PGGT1B, HYOU1, SMAD4, GNB1, RPS6KB2, CDC26, POLR3D, NIPSNAP2, DDX46, NPHS1, BLZF1, CCDC92, ARCN1, FOXRED1, TENT4A, URGCP, FAM131C, INPP5E, TMEM184B, KIF14, KCNS2, SFPQ, LAMC1, TAF3, NOC2L, EPC2, TMEM126B, BOD1, TTC4, SPATA17, MPHOSPH10, NOP53, TRAP1, AQR, TRIP11, EHBP1, ARHGAP39, DNAJB14, ANKRD31, SETD3, NUDT9, USP25, TMEM39A, RSBN1L, MRPL50, LHFPL1, MTDH, NUTM2B, PYGO2, CWC22, GUK1, LARP7, CACYBP, ENOX2, PGRMC2, FBXO28, XPNPEP3, RC3H1, PWP2, FAM20B, ZNRD2, GOSR2, ADIPOR1, RAB40AL, KLHDC10, PPP1R14B, MRPS35, ZNF263, USP14, PDZD4, METTL13, ZNF346, MNAT1, NLN, FKBP2, TRUB1, AMBP, TMPRSS6, DAB1, NMT2, RPL3, HINFP, H2BC14, DRG1, SLC25A45, ERCC8, YAE1, FARSB, WNT3A, INTS12, NUTF2, CLEC18B, SURF2, UCHL5, BCS1L, CCNP, DNAJC2, BTRC, RBM25, MRPS5, SEBOX, THUMPD1, GTF2H2, INIP, SLTM, MYCN, CREB1, CIPC, ANKRD40, B4GALT2, DHX38, GNG13, FBXO34, COQ7, KDM2A, TPM3, FN3KRP, CEP290, RPS29, ZNF649, GNL3L, CFAP298-TCP10L, GPR4, PPP5C, PDE6A, IRAK1, ZMPSTE24, MED27, TWNK, SPATA32, TAC4, SPTLC1, LUC7L3, DHX37, RPS9, SEC31A, ELAC1, RER1, CANX, BBS7, ARF1, MTRR, STT3A, SRP9, NHERF4, RAD23B, FEM1A, NAT10, ZNF598, ZNF813, NSUN2, CFAP298, GPHRA, TMED7-TICAM2, URB1, RRAGC, TBCE, GTF3C2, KCMF1, GNRHR, MTA1, SLC35B1, CDC42SE1, NAA15, UBIAD1, ZNF560, UBE2D3, ORC3, AUH, SGTB, HSP90B1, CANT1, TMED2, CNNM4, BRAF, VPS13D, PEX26, CPTP, SAP30L, MCFD2
